Paper: PMC6572573
Source: Rummagene, which extracts columns of genes from supplementary tables. Genes are given as human symbols even where the study used another organism, and not in the table's order.

Column: pharmaceutics-11-00206.nxml--Formulation
Caption: formulations. Various SD formulations (F1–F9) were prepared using different drug–excipient ratios as summarized in **Table 2**  Composition of ternary SDs at the different weight ratios (w/w)PVP K30F1F2F3F4F5F6F7F8F9
Genes (7): ATP5PF, F2, F3, F5, F7, F8, F9
